Paper: PMC2844342
Source: Rummagene, which extracts columns of genes from supplementary tables. Genes are given as human symbols even where the study used another organism, and not in the table's order.

Column: v1.xml-Table_1-Analyte; v1.xml-Table_3-MMP_Type; v1.xml-Table_4-MMP_Type
Genes (7): MMP12, MMP13, MMP2, MMP3, MMP7, MMP8, MMP9
